Paper: PMC11770129
Source: Rummagene, which extracts columns of genes from supplementary tables. Genes are given as human symbols even where the study used another organism, and not in the table's order.

Column: 41467_2025_56150_MOESM7_ESM.xlsx-Data_S4-Supplementary_Data_4_Oncogenes_TSGs_and_signaling-related_genes_located_in_regions_of_recurrent_CNAs
Genes (515): FAM107A RHOA NISCH GABARAPL2 CDON FGF23 XPC KDM6B GNA11 MTMR14 FBXO25 TLE2 CTSD CCKAR BNIP3 APC2 SREBF1 TCL1B WNT10A WNT11 CNGA4 HTR5A TNFSF10 ADCY8 ACOX3 NFATC3 GADD45B PLCG2 LARP4B SMYD4 GUCY1A2 IHH MKNK2 CACNA2D2 VGLL4 CHRD SKIL RPTOR AFDN DVL1 COL6A3 MLKL PPARG KCNMB2 GHR CALM1 PBRM1 SERPINF1 VWA5A INSR PDGFD FOXN3 RASSF10 CTBP1 LIMD1 BIRC2 TGFBR2 MAML2 HES5 P2RX1 FAT1 CACNA2D4 CYLD VHL ACTG1 POPDC2 COL4A4 MYC MYLK4 SGPP2 SMAD9 ARL11 ATM BCL6B ALOX15 CXCR2 SEC13 BAP1 TEAD1 SLIT2 CTCF MMP3 FOXF1 CAMK1 GPC5 NRROS ADIPOQ SIAH1 MRAS TP53INP2 RBL2 FLT1 SACM1L BIRC3 IL20RB IL1RAP RPS6KA5 COL4A2 FOXO1 MYLK2 IRS2 PLD1 CCKBR BCL3 PLD2 PIAS4 FGF3 CCN4 IL12A MGMT BDKRB2 E2F4 CBFA2T3 LPAR6 FXYD2 GPER1 SIRT3 PPP2R1B IRAG1 DGKQ RUVBL1 TLE7 ACVR2B ID1 DRD2 NFATC1 FBLN2 S1PR4 ITPK1 BCL6 CIP2A HCN2 SCUBE2 ZBTB16 MYLK3 ATP6V1A CX3CL1 SEMA3B PIK3R5 MAP2K2 PGF FZD4 PRKCZ ADCY7 HK3 HHATL CDH1 IP6K1 HTR2A CARD14 TSHR DLG1 TLE6 RGS14 PIK3R4 FOXM1 PDCD1 ADORA2B MAP1LC3A KNG1 LRIG1 FOXF2 FARP2 CACNA1C PPP2R5C PIP5K1C TNFRSF14 AJAP1 HSPA8 CCND2 CTNND2 PFN1 FGF6 RYK MCOLN1 PLXNB1 YWHAE STIM2 INPP5D TUSC2 CYTH1 SETD2 PIGU E2F1 CNGB1 CSNK2A3 PTPRG DACH1 CHD5 CD38 ZBTB7A FGF22 MAML1 FGF9 FHIT PPP2R2D P2RX5 TRAF3 TFDP1 GABARAP OPCML INPPL1 CACNA2D3 HDAC4 SALL1 WNT5B MAP2K4 FRMD1 KCNMB3 KAT2B ZMYND10 CSNK2A2 PLCD1 HSP90AA1 PLAGL2 ITGA9 AXIN1 ARHGEF10 LRRC32 ATP2A3 TBL1XR1 TNNC1 MYL3 PER1 CCL20 SPTSSB GNAI2 BCAR1 WDR59 NDRG4 ITGB5 PDE2A EZH2 PDHB IQANK1 NOD2 TP73 CAB39L TF MAPKAPK3 LAMB2 SLC8A3 EEF2 NCK1 YAP1 ING1 CREB3L3 PSPN SLC2A4 KANK1 RB1 DKK3 PHKB DLL1 HRH1 PDGFA SLC67A1 LATS2 FADD TGFB3 RFNG JAG2 DUSP8 ARRB2 DUSP7 LAMTOR1 RPL22 CISH SEMA3F CSNK1G2 SLC25A4 RAB5A TNFSF14 COL4A3 RSPO4 DVL2 CSNK1A1L KMT2C PPARGC1A AGTR1 SNW1 RHEB TNFSF13B ZFHX3 P2RY1 CSNK1D CACNA1D RASA2 STARD13 TRIM29 CDK5 DGKG RAC3 HMGB1 DGKH TP53 EVL SHC2 PIK3CA SMPD1 PTK2 HIC1 PRKCI CDKN1C PIK3C2A PIDD1 MTMR2 ACER1 TFRC NTN1 MAPK9 RBM5 SOCS3 ELAVL1 PHLPP2 THBS2 MAP1LC3B VAV1 EXOC2 ITPR1 CYSLTR2 TBXA2R MAP3K9 FBXO31 BRD7 EDNRB MAP3K13 COL4A1 DICER1 NRTN ERC1 DVL3 SCRIB ADCY5 SOX2 MT1G TRIM21 MT3 STIM1 TFG IRS1 DPH1 ANGPT4 KDM5A NPRL3 GNG7 DEGS2 KL ECT2 GNB1 ABHD5 FOXP1 SLC7A5 GNB4 ADRA2C HTR2B GNAO1 SKI RASSF1 IP6K2 IL10RA GNA15 KLF5 CSNK2A1 CRK HES1 FLT4 RHBDF1 MLYCD ERRFI1 NPPC IRF8 INPP5A AMH FGF19 BCL2L1 WNT6 GHSR PPP2R3A EIF4E2 NKD1 PDX1 PER2 CTBP2 CADM1 GRM6 DLG4 LLGL1 CDX2 TCF3 SIRT6 TRIM3 CCDC88C YY1 GRIA4 PRICKLE2 CALML6 TMC6 SUCNR1 WWOX EFNA2 PARD6A NOS3 DGKD MST1 ZNF671 IL5RA IGF2 TRPC6 TERT GRM7 CUL3 ATXN1L DLL3 PCDH8 SIPA1L1 RBMS3 CBLB WNT7A PSEN1 PPP2R2C BDKRB1 CCNA1 PIK3R6 ARRB1 ADIPOR2 CDH13 BOC KCTD11 OXTR TRIM13 KCNQ1 WNT5A ATP1B3 CXCR1 DLG2 S100B TRADD PFN3 PFN2 GSK3B PFKFB4 TNFSF11 SPRY2 STK11 ATP1B2 NKD2 CAB39 SHH SPTLC2 RIPK1 COL6A2 RBPJ PLPP2 PI4K2B EVC2 GHRL GRM5 PAK2 GRIN3B EIF4E1B ENO3 CD274 SLN NCOR1 PLCD4 PARD6G PRKAG3 COL6A6 CERS4 DLEC1 LHPP HTR1F THPO RASA3 PRKAG2 MAP2K7 TICAM1 BRCA2 COL6A5 DTX3L PIK3CB FGF4 UBA7 NOTUM CBFB CLDN7 SOX1 MECOM AKT1 DACT2 DRD5 MAGI1 THY1 ADCY2 PLA1A EVC NPRL2 GRM2 VIPR2 ZNF750 MIIP WWTR1 ATP2B2 CASP3 KCTD12 NUMB ABCC4 TEAD4 CUL1 MYLK FLCN TIRAP ADAMTS9 SST

Column: 41467_2025_56150_MOESM9_ESM.xlsx-Data_S6-Supplementary_Data_6_Results_of_downregulated_and_upregulated_genes_in_pseudobulk_differential_gene_expression_analysis
Genes (12): SEMA3F ATM FAM107A GNAI2 WNT5A RASSF1 BIRC2 FOXO1 MAGI1 DGKH BIRC3 RHOA
